Paper: PMC9649924
Source: Rummagene, which extracts columns of genes from supplementary tables. Genes are given as human symbols even where the study used another organism, and not in the table's order.

Column: fnut-09-1014414.nxml--Gene
Caption: RNA (1 μg) using reverse transcription (Vazyme, R323-01). Primer sequences were as follows in **Table 1**  Primer sequences18SINHBBTGFB2PIK3R3ITGB8TNFRSF10CMEF2CEIF4E1BTrkBCACNA1DIL-1β
Genes (8): CACNA1D, EIF4E1B, INHBB, ITGB8, MEF2C, PIK3R3, TGFB2, TNFRSF10C
